Paper: PMC7314513
Gene lists read by software from the paper's tables and supplementary files (Rummagene). Names were converted to human gene symbols, whatever the organism studied; row order is not kept.

Column: turkjbio-44-168.nxml--Gene
Caption: Differentially expressed genesCXCL8CCL20SAA1TNIP1SAA2CXCL1S100A8SPRR2DICAM1INHBAKRT6BTNFAIP3C3IL36GC15orf48SOD2S100A9CXCL5IFI27HBEGFSLC6A14SPRR2AIL6ZC3H12ARHCGIL32MMP9SERPINA3MX1LIFOAS2IRF9OAS1CXCL3PDZK1IP1CXCL2IRAK2PGLYRP4OAS3IL1BIFI44LCSF3TNFAIP2CFBMAFFIFITM1BPGMHEPHL1BIRC3C1QTNF1KRT15SPRR2EIL1AIVLGGT1.1PLATCSF2IFI6G0S2NFKBIZNFKB2NFKBIAEFNA1GPNMBMXRA5XAF1TGM2OLFML2ABCL2A1TFCP2L1EDN1TUBA1CC18orf32TYMPTSC22D3ALDH1A3THBDCPA4KRT17SAA2-SAA4CLCA2GPSM3KYNUPI3IFITM3TUBA1AXDHPARP9KRT4NEDD9MMP1IFITM10FSBPMAST4STAT1DUSP4HDGFADRB2SERPINB2CSTBSLPISTC1PRODHS100PFAM83AMTSS1GJB2SOCS3PLSCR1PLAUCCDC9BASH2LSGPP2KCTD11IFI44VNN1ALOX15BFOSL1ZBED2LCN2RHOVSERPINB1LYNITGA5NANOS1SELENOPTGM1MAFCXCL14VTCN1ENDOD1NFKB1TMF1MYLKMAP7D2ANGPTL4SESN3BCL3PDGFBIFIH1LDLRSPRR1BDTX2NID1CYP27B1HELZ2EFCAB7SLITRK6ZNF253DUSP10RAB7BFLOT1SERPINB13PIP4K2CZRANB1DRAM1PPARGC1AFDPSKRT23CDRT1TNFSF14BMP2ASS1PDPNKRT24OTUB2SLC25A37SEMA7AHSD11B1MUC4DEKPLAURTNCUSP9XTUBB3EHD1CLPBSPTLC3HYINRDE2RWDD1PDCD4AC005154.5PFKFB3ARPP19NEURL1BHAS3VPS52CDCP1FXYD5CCDC14PRELID1PTGS2SLC9A7NCCRP1MX2SULF2ANXA3AL160269.1CCT5ETS1CDC42EP2C1RAC073610.3FIGNTUBBTUBB4BRPL36ALRMPAL589880.1VEGFACD109PRSS23IDI1F3DDR1IFNGR1
Genes (212): HAS3, MUC4, ANXA3, NEDD9, LDLR, KRT23, ALOX15B, IL36G, USP9X, ADRB2, ENDOD1, TNC, SAA2-SAA4, GJB2, FIGN, C3, IL1B, KRT4, SLITRK6, MAF, DUSP4, PRELID1, VNN1, FLOT1, COXFA4L3, PDZK1IP1, CCT5, EHD1, PGLYRP4, IRAK2, ETS1, BPGM, THBD, KCTD11, DDR1, PRSS23, CPA4, PARP9, RAB7B, NRDE2, TUBB, INHBA, CLPB, PDGFB, FDPS, IFIH1, F3, SULF2, STC1, IL6, TNFAIP2, PFKFB3, IFITM1, CXCL14, NCCRP1, SOCS3, IRAG2, TGM2, HDGF, BCL2A1, GPNMB, SPRR1B, C1QTNF1, IFI44L, RHCG, TUBA1A, TNFAIP3, DEK, DRAM1, CXCL8, CXCL5, XAF1, KRT24, IFI44, SELENOP, TUBA1C, SAA1, CSTB, CSF3, MMP1, C1R, VTCN1, NFKB1, STAT1, CXCL3, FBXW10B, SLC25A37, SERPINB13, PI3, TMF1, ZC3H12A, ICAM1, SACK1A, IFNGR1, CDC42EP2, PDCD4, TNFSF14, IVL, TSC22D3, SERPINA3, NFKBIZ, LCN2, KYNU, NANOS1, MYLK, FOSL1, IRF9, ALDH1A3, MMP9, VPS52, G0S2, OAS1, BMP2, BIRC3, CCDC9B, NFKB2, PRODH, SLC9A7, EFCAB7, EDN1, NFKBIA, KRT17, KRT15, SOD2, TYMP, SPTLC3, CDCP1, HBEGF, FSBP, SEMA7A, KRT6B, PLAT, HEPHL1, PTGS2, CYP27B1, MTSS1, MAP7D2, NID1, CXCL1, FXYD5, SAA2, SGPP2, MAST4, PLSCR1, RWDD1, TUBB4B, SESN3, SERPINB2, MXRA5, PLAUR, TNIP1, DUSP10, CCL20, IL32, XDH, C18orf32, EFNA1, IFITM3, ZBED2, ITGA5, LYN, PIP4K2C, GPSM3, IL1A, OAS3, NEURL1B, HSD11B1, SPRR2D, RPL36A, ASS1, CCDC14, CSF2, SERPINB1, PDPN, OTUB2, PPARGC1A, MX1, SLC6A14, CFB, HELZ2, SLPI, HYI, ANGPTL4, SPRR2A, TFCP2L1, S100P, ZRANB1, IFI27, MX2, CD109, VEGFA, PLAU, OAS2, CLCA2, S100A8, ARPP19, ZNF253, TUBB3, IFITM10, CXCL2, IDI1, OLFML2A, MAFF, TGM1, S100A9, ASH2L, BCL3, DTX2, IFI6, RHOV, LIF, SPRR2E
